Paper: PMC12246054
Gene lists read by software from the paper's tables and supplementary files (Rummagene). Names were converted to human gene symbols, whatever the organism studied; row order is not kept.

Column: 41467_2025_61118_MOESM3_ESM.xlsx-Supplementary_Data_7-Unnamed_1
Genes (35): CDH2, WLS, NR2F1, CD24, MAP1B, ACTG1, POLR3G, DMKN, APOE, PODXL, HMGCS1, TUBA1A, L1TD1, RPS16, MAP2, JUN, TMSB4X, RPS12, ID4, UGP2, LIN28A, EGR1, EPCAM, RARRES2, DPPA4, TERF1, VIM, CRIPTO, FOS, PAX6, SPARC, STMN1, DNMT3B, TMSB15A, RPLP1

Column: 41467_2025_61118_MOESM3_ESM.xlsx-Supplementary_Data_8-Unnamed_1
Genes (22): WLS, DNMT3B, CD24, NR2F1, FOS, RPS24, SPARC, MGST1, TMSB4X, LIN28A, RPLP1, APOE, TERF1, RARRES2, EPCAM, UGP2, VIM, TUBA1A, CRIPTO, RPS12, RPS6, TMSB15A

Column: 41467_2025_61118_MOESM3_ESM.xlsx-Supplementary_Data_9-Supplementary_Data_9_DIU_genes_between_iPSCs_and_NPCs
Genes (1761): PHF20L1, EPB41, COPS2, DSE, TCEAL9, VPS26A, DMXL1, GALNT1, OAZ2, VSIG10, ATCAY, TCF25, FANCL, CLNS1A, RP9, QTRT2, USP14, ATF1, FEZ1, MRPL43, DHX40, LBR, ROBO1, SLC25A26, VTA1, CDYL, SMARCA4, DPY19L3, FAM107B, SYNGR1, LMBR1L, OLA1, TTLL5, WNK3, GLCCI1, DUSP6, SCAMP2, RESF1, ZNF780A, ZSCAN30, KIAA0825, DUSP3, COQ4, UTP11, SNRPB, PSPC1, RBM22, SFXN1, BDH1, SNAP47, UBE4A, L3MBTL3, ADH5, SUCO, ATPAF1, ABI2, MINPP1, DHX38, OGA, PPP2R2A, TMEM9B, CASP8AP2, PDCD2, UBXN1, INIP, SEPTIN6, EED, ZNF106, ZBTB49, ABHD18, PIAS2, IPO8, BCCIP, CEP192, MARCHF7, MPZL1, DNAJC9, CWF19L2, DESI1, MTMR12, FYTTD1, NUDCD2, DNAI4, HMCES, TMEM237, ZNF92, MRPS17, BPTF, ASXL2, SDF4, SLCO3A1, AFG2B, TMEM134, TDRD3, FZD3, MTFR1, CARD8, ZNF181, BUB1B, USP34, NLK, PCTP, ANO5, EIF4G1, PTPRK, PARG, IQGAP1, MKLN1, LSM14A, PDIA3, PDCL, USP28, METTL16, ARHGAP26, ZXDC, ZNF560, EXOSC3, RAP1A, CHD6, PTPN18, SBDS, SNX17, SLC1A3, SRPRB, EIF3H, MTA2, ZNF346, PRC1, ZNF174, IQCB1, SCRN1, TLN2, RBFA, NELFE, ZFR, NEU1, PDE4DIP, RPL8, HLTF, AFDN, PRKACB, TXNDC16, PDK3, NCAPD2, PEX10, NPM1, KPNA1, PIGC, WWTR1, RSRP1, PCK2, RPS23, USP25, NCOR1, CDC23, DDX54, ERI2, DCPS, GTF2A2, SARS1, DHX33, TEX10, SMC6, MDN1, SEC23B, AATF, MSANTD2, SNU13, PEDS1, PRRC1, UACA, ING5, SLC20A1, HIRIP3, PSMB4, ANKRD46, PSMD5, TIMCC, IFT38, UXS1, FYRD1, TCTN1, MRPS35, PHF8, LARP7, MID1, RAD23B, AKAP12, RPL26L1, VCAN, MPC2, ARL6IP6, ZNF302, LAMP2, WBP11, BLOC1S1, PAFAH1B1, UBR5, TMED2, HNRNPLL, AUH, CLIP1, VAPA, HDAC1, FNBP1L, DNAJA3, ASPSCR1, RPL17, AP1S2, SRRT, RPS3A, HAGH, UBE2V2, AIF1L, EPB41L5, PCDHB2, MYB, ABHD12, SEC23A, PPFIA2, TMTC4, GRN, MSI2, RPRD2, TMED5, SUGT1, TUBGCP3, DESI2, EXOSC8, SUPT3H, CEP44, COA5, ZNF280C, GMPS, PRR11, UBE3B, TNFAIP8, SPART, MAP2K4, PRPF8, ASH2L, PEAK1, TDG, FXN, GLUL, NCOA3, NR2C2, TTC1, DCTN4, TGIF1, FAU, TJP1, PNO1, PLEKHG6, ACAP3, NHSL1, IFI27L1, ABCE1, TUSC3, CACYBP, GKAP1, PPP1R7, CLINT1, BTF3, RAB38, CLK3, PPM1N, AP5M1, RPL12, IGF2BP2, VPS35, ECHDC1, OBSL1, PRIM1, ERCC6L2, NOL4L, SRRD, SPTLC2, CAMK2G, C9orf85, YWHAQ, SLAIN1, TSPAN14, ERBB3, EIF3D, CMAS, ZNF846, NFIC, DCAF13, SMC3, REPS1, BTF3L4, MYL6, SOS1, PA2G4, MAN2A2, CD63, NFE2L1, ROR1, DSP, SELENOP, KIF1B, BNIP2, POLE4, ERCC4, RPS21, FERRY3, EIF4E2, CHD8, METTL9, SPAST, ERGIC2, ARHGEF12, SKIC3, CAPRIN1, SHISA6, PIH1D2, RARS1, CADM2, SMARCA1, ZNF688, THEM4, GPRASP3, DLD, ARL6IP5, CCNK, ANKRD54, COPA, SEPTIN3, CEPT1, CCT8, PUS7L, MED6, MAPT, HSP90B1, ZNF552, KLHDC10, RAB11B, SHTN1, CORO1C, ZNF287, CENPO, CCPG1, TNPO3, POLR3B, KIF20B, ETV1, CDKL5, GID4, TRNAU1AP, PAFAH1B3, CYCS, METTL1, SMC1A, RIPK1, TM9SF4, DHX8, TRMT5, STC2, MSL1, ICE2, GNL1, SESTD1, PFDN6, DDX17, LZTFL1, GLRX, MED11, FAM3C, MED4, RHEB, DYRK3, FBXO22, STAG1, DERA, BAG4, SMG7, ADAM10, CD46, OAZ1, SPTAN1, UPF2, TRPM7, KLHL23, PABPC4, MKRN2, UBQLN1, LATS1, RYK, STAT1, GLG1, MTFMT, TP53I11, GEMIN2, MIMS1, ATP1B1, PSMG4, MPHOSPH6, TPM4, ARPP19, MMAB, ARHGAP23, CCT2, GRSF1, QKI, ZNF428, DTL, TRIM24, MRPS12, ARID4A, GNAS, SLC4A11, ANKRD26, EIF4B, STXBP3, OXSR1, ZNF331, GET1, AHI1, FBXL6, MRPL1, RIC8B, HECTD1, TSTD2, HSPA9, ANKHD1, ANTXR1, TAF1A, WDR43, DIAPH3, SMS, POLR2E, QSER1, ATP11B, CUL1, NAA15, COL27A1, COX20, CCDC137, IMMT, EIF2S1, VTI1A, JPT1, RAB5A, DPH3, AZIN1, CPNE3, CENPF, NDUFA5, ZNF695, MACF1, PTS, IPO5, RGS3, ZNF626, ZMYM2, GGA2, ZFYVE16, WSB1, ECT2, SRBD1, ZBTB38, PDCD10, SLC30A9, PCDHGB6, MAPKAP1, RAD51B, RPL27A, PPFIA1, ZNF506, MRPS31, VIRMA, PABPC1, TCHP, APRT, ICMT, SCRN3, CETN3, B2M, SHROOM3, UBE2K, ANO6, ZNF81, NOL11, HSPA14, C12orf57, FGD4, HNRNPA1, RNF24, GNPDA1, ZFAND1, NCBP2, BNIP3L, CELF1, SORCS1, SALL4, SCAF11, MME, FTO, SEM1, MYL12B, FBXL5, ECI2, NME1, DIS3, NPHP1, RYBP, GLMP, PBX3, YJU2B, GNAI1, ACP1, FERMT2, CEP112, CD24, CDC6, OSBPL9, GPAT4, VPS26C, ZMYND11, THOC5, LSAMP, BAZ2A, TUBB, CHEK1, UBA5, PASK, TENM3, GLS, TPR, ST7, DNTTIP2, HIBADH, ARFGEF1, DERL1, COL4A1, ZNF528, RANBP17, HUS1, PKN2, SLC2A10, SLC39A8, RPS14, SOCS4, MLF1, ENOSF1, SPATA33, LUZP1, LIMA1, ALDH2, PTPN13, FAM120AOS, EHMT1, ZNF75A, CHAMP1, MAP4K3, DGKH, NUTF2, HNRNPH3, TMEM248, ZNF141, TAF9, YWHAZ, AIRIM, SUPT6H, NEU3, FAM227B, CHCHD7, TSEN15, MYO9B, C2orf68, CEP83, PIK3CD, TLE5, ZC3H15, E2F7, POC1A, ZKSCAN5, NBEA, THOC7, CEMIP2, APLP2, ZFP64, ISCA1, EBPL, ZNF606, PRX, KCNT2, CHRAC1, CUL5, PDHX, ARMC10, REEP5, LIG1, CCDC117, WDR44, LIMCH1, BNIP3, CENPH, SGO2, MIEF2, RIDA, GATAD2A, LYRM7, FHAD1, ZNF587B, NAP1L4, LIG3, SUV39H2, ZNF649, KANK2, PAIP2, BRMS1L, TIPIN, DST, RAB3GAP1, UQCR10, AP1G1, BACH1, TRDMT1, DAAM1, ATP2C1, PRPF40B, NDUFAF7, NEFL, TXNRD1, RBM8A, NEDD1, LBH, MID1IP1, TYMS, LEPROTL1, TRIT1, DAB1, ATE1, ZNF644, CDK8, PUM2, NSD2, EML4, THYN1, LPIN2, CEP41, MFSD8, RAB8A, NUBPL, RNF20, CSNK2B, CAPN7, PWP1, UBE2E2, SH3PXD2A, MYH10, GSDME, RIMS3, NUBP1, CXADR, SSR3, N4BP2, SART1, VMA22, NUDCD1, SLC6A15, CEP57, ERI1, ZNF148, EEA1, EIF3M, ING3, HSBP1, RPS6KA1, NKIRAS2, KCP, ZNF678, ATP5MJ, BAALC, ITGA2, TMED10, SLF1, RPL13A, CASC3, SUGP1, PALS2, GTF2H2, TRAPPC10, ZNF84, TTC19, MDC1, ZSCAN25, KIZ, TIMM44, DDX50, TMEM131, NOL7, MIF, STK26, SERP1, DDRGK1, USP30, C19orf53, TP53BP1, HBS1L, PPP1R10, HPS1, ZSCAN32, ULK4, EZR, RPAIN, BRAP, PPOX, HTATSF1, SOD1, GADD45A, DNAJC24, FAN1, PNPT1, CHAF1A, TM9SF3, MSMO1, HOOK1, RNF216, TAF15, ZNF286A, RAB35, C9orf78, MIB2, NRP2, SNRNP70, TERF2, CDC7, ARL8B, RPS6KB1, CAV1, NCBP3, SRSF3, STAT6, ACSL4, CRISPLD1, MAP4K4, NAV2, BDP1, ZNF138, GOLGA4, TRIM36, MEGF6, WAC, MEF2A, CYLD, CSNK1G2, SLC25A36, MIS18BP1, ARMC8, ZDHHC5, PSMB5, METTL6, COMMD2, PYM1, EEF2, SKA1, TCF12, GDE1, USP3, ITM2B, INTS6, POLR3A, XPNPEP3, BEX4, KLHL7, ERO1A, RAB8B, ZBTB26, ILRUN, TSPAN6, INHBA, MGME1, SKA2, CYB5D2, MITD1, BORCS8, ZEB2, RTRAF, SRSF6, PSMG2, RDH14, RCC1, PPM1D, ERICH1, DPY19L4, KAT7, SENP6, ATP6V0A2, RIMOC1, MAL2, CYB5R2, FBXO8, HAUS2, TRAPPC5, SACS, H2AC6, LTO1, CNN3, PRXL2A, CLPX, ATR, PSME4, FIP1L1, EIF3I, RBBP4, DNAJA2, MANF, POLR1C, ZNF608, VMA21, APBA2, PRPF38A, EXOC6B, ZC3H6, ST3GAL6, ZNF511, LCOR, IBTK, ORMDL1, PPP4R3A, STRADB, BCL2L13, COXFA4, FARP1, PCGF3, SOS2, WEE1, SURF4, DNAH14, BUD31, JPT2, ERRFI1, RNPS1, TMEM263, TYW2, CTDSPL2, THUMPD3, RPLP2, JADE1, TMEM165, SLC25A38, UTP14A, BRWD1, DHRS7, CAD, RBBP7, PARPBP, BRD2, WNK2, SUPT16H, RPS27L, NDUFAF3, CD2AP, NREP, KIF2C, FBXO31, TRUB1, NGLY1, EIF1AX, PIK3C3, PARK7, TOP2A, PHACTR4, LIN52, HDGF, RCBTB2, ZNF429, IGF2BP3, PUM1, CBX5, MTREX, RWDD1, RC3H2, CSRNP3, ATG3, SENP5, C3orf38, TYW5, SH3GLB1, BTBD10, CDC26, MTERF4, BAZ2B, RPL30, GALNT7, RRAS2, DHX29, CTCF, GALNT2, GCLC, RDM1, PLEKHG2, SAFB, CLU, CDIP1, VPS29, CSTF3, MYO1B, CRAT, SPECC1, RASA1, RIT1, SCFD1, ZRANB2, MRM3, TXNDC9, CNPY2, PSMD12, IFT54, SFPQ, SNX4, GCFC2, IFT27, THAP2, RDX, SPP1, CNOT4, UBP1, COPB1, PALLD, TOPBP1, MEST, EP300, PON2, TNPO1, UTY, C17orf75, SAXO6, BROX, ARL13B, NFKBIE, DRC8, DCTN2, DCTN1, ARV1, TRIM37, FKBP11, MMP24OS, HSPA4, RPS9, ZNF721, KATNBL1, GLCE, FBXO34, TIMM29, TTK, TRIM23, GPBP1, PRR14L, RMDN1, NECTIN2, SDAD1, PDCD6, RBM48, TMEM161B, CNIH3, CHGA, ATMIN, CCDC47, ARF3, CP, SH3BP5, PHAX, UTP6, OPTN, RTN3, METTL26, EXOC1, HSPA5, ITSN1, COL9A2, TBC1D31, KEAP1, PTPN12, CANX, PRPF3, CTBP2, SETD3, NDE1, RIMKLB, NCK1, PALM2AKAP2, PWWP2A, DR1, TBC1D1, CUL3, TARS1, BUB3, TRIP12, KIAA0319L, PRKAR1A, PRRT2, PCMTD2, TIMM21, MTRFR, BACE1, NSMCE2, ABCD3, TLE3, DHX9, EHBP1, SETD7, SEH1L, OLFM1, PPP4R2, ANKRD12, ANAPC7, ATG12, PXYLP1, CCDC91, CELF2, CPT2, ATAT1, PLEKHO1, TNKS, SNRPD3, SLC30A7, EEF1A1, TRA2B, CTNNAL1, USP32, NCAPG, ZNF518A, MLEC, PCBD2, TTC17, GTF2F2, SC5D, NOB1, ZNF69, OXA1L, NCOA1, HJURP, TES, TRMT13, SIRAL2, UBE2Q2, ZNF711, STMN4, DPF2, PTPRG, EVL, CTNNBIP1, G2E3, NIPAL3, GPX8, PLRG1, DLGAP5, CTNNBL1, ERICH2, USP37, CEP152, KIFBP, MYEF2, PCYT1A, DAZAP2, SESN3, YLPM1, DDX55, CHCHD3, PRMT2, CASK, THUMPD1, PWWP3A, DHX36, TACC3, HMG20A, HAUS1, MOB4, UMPS, TSPYL2, CCDC138, UBE4B, CCDC77, VIM, NFYB, C15orf40, EXOC7, MRPS16, DCBLD1, CFAP298, RAB11FIP4, BZW2, SF3A3, PSMD8, ALDH7A1, ACTR3, MYO1D, SAMD12, NDUFS4, SLC39A7, LRBA, STX8, SPAG9, RALGAPB, STX18, CAND1, BRAF, HADHA, MTNAP1, ZCCHC9, DCUN1D4, SMARCC1, MFF, GRPEL1, MISFA, BTRC, CYREN, POLR2D, C18orf54, UBR4, NOAZFP, SMIM7, PRPSAP2, AKIP1, OS9, ZNF532, EIF4A1, SDCCAG8, SLFN13, ZNF530, STIL, GSTCD, PTPN11, UEVLD, MICU1, CIBAR1, LYPLAL1, WDR91, TRMT44, HIVEP1, WNK1, OSGEP, ANK3, ARMH3, ARGLU1, CRBN, PPIP5K2, POR, DTWD1, FAM185A, HSD17B12, KDM8, FBXO27, CTSA, PLCE1, PDLIM7, COCH, ENY2, APP, PPIG, SLC35F5, STK4, PCNP, STT3B, NLGN4X, ZNF273, PIK3C2A, POLR1D, ATP5MC3, PHF21B, KLHL18, DMD, CLPTM1L, LAMC1, MARK1, DMTF1, DUS1L, RCN1, NKTR, CDC25C, TAF4, ANXA5, IGHMBP2, TAOK3, CEP120, PAPOLG, PRKDC, LAMP1, TMED4, USP10, OXR1, PSMD11, ITGB5, MBD2, DDX46, UBE2C, MRPL42, RIPOR2, HNRNPM, ZFAND5, MORF4L1, CAMTA1, MSANTD3, B9D1, GLRX5, ATP11C, SUGP2, CALD1, PDIA4, ANKZF1, NFASC, TPM2, DRC4, EXD3, HELLS, B4GALT6, RAB6B, PPAT, DNMT3A, ESYT2, DCLRE1B, NUDC, BUB1, CPQ, GNAI2, GLOD4, PGGT1B, CLK1, B3GNT5, AZI2, DCBLD2, MRPL22, PIGF, EIF2D, SSR1, SBF2, RBL1, BRD3, VTI1B, TWF1, INPP5F, SELENOK, ACSL3, CDKN1B, KIF4A, EIF5B, EEIG1, ANKRD13C, ATXN2, NABP1, ZNF764, ENTREP3, CNOT3, SRPK1, GAR1, RTCA, XRCC5, MRPS22, ARCN1, XPR1, TMEM126B, BOD1, LAP3, CMC1, KDM5B, PIK3R3, NNT, LNP1, METTL25, DLG3, CDC50A, DZIP3, NT5C3B, SLC7A8, BRD8, ZNF33A, BCORL1, CA11, AP2B1, BTBD7, DYNC2LI1, FAABTP, RNF111, BTBD3, UBE2A, CUL4A, PTTG1, SAP30BP, SYNE2, NPLOC4, SCYL2, CECR2, MAGOHB, CNOT9, ECPAS, ISCU, FAM149A, SEC31A, PABIR2, TRIM22, MFN2, CBX2, POLI, FBXO38, ACAT1, MPI, UNK, HSD11B1L, GOLM2, TXNDC12, FAM32A, BIRC2, CPE, NOP58, ARHGAP11A, KDM1A, ELK4, FNBP1, FHIP2A, YIPF4, ETV7, LMNB1, RABEP1, EWSR1, WDR48, BRD7, WDR59, ANOS1, WIPF2, RSF1, ATP6AP2, NFX1, TMEM179B, PITPNB, TRAM1, PPP1R8, NUCLEOLIN, CCDC59, GRIA3, PCYOX1, RAB18, HMGCR, CLASP1, NUP107, ATF6, GMCL1, RPL22, HDAC9, PTAR1, CHODL, MYO1E, METTL21A, PTBP2, BOC, USP9Y, NEK2, SLC25A37, YIPF6, LRRC51, SRSF4, USP33, SSH3, RMP64, ATRIP, EEF1D, SRPK2, MPRIP, MICOS10, KAT8, SRSF10, CLTB, ACAP1, NAPG, FBN2, DYRK1A, SIRT4, CCNE2, PLS1, MCFD2, RAD51, PCGF5, DNAAF4, CALM2, FAM91A1, MORC3, SOD2, SH2D4A, SLC35C1, NECAP2, TUSC2, IQSEC2, NEMF, NUP42, ARHGEF9, ZBTB7A, CHMP3, EXOC5, NSL1, RGS9, ZNF883, UIMC1, C2CD5, NRDC, UTP15, COPZ1, EBAG9, FAM120C, C12orf75, RCOR3, FBRSL1, GOLM1, C19orf44, IP6K2, GALT, DCXR, ZNF107, DDX21, PCDH7, GNB5, SMIM19, TSC22D2, CZIB, RAPGEF5, RAB4A, CDK7, ASAP1, RAB3GAP2, SMAP2, NSD3, ERAP1, YIPF5, THAP6, MAGI1, CELSR2, ZNF93, RABGAP1, SEC24D, NRBP1, WDR77, DDX56, ZNF329, CENPE, SRGAP3, SMYD3, RPS3, ZNF232, RAD51AP1, KDELR2, PLCL2, ARSK, POLR1F, MYO10, SLC35A2, CISD1, ZNF253, AASDHPPT, STRBP, PCMT1, RPS20, ZNF713, SEC11C, SYNCRIP, TBCA, CEP43, WASHC2C, TSC1, EPS15, DNAL1, ARHGEF7, MTTP, CC2D2A, YWHAH, HDAC8, INTS7, ZNF544, MRPL9, STX2, CLTCL1, MBIP, SPPL2B, CDK2AP1, PGRMC2, IMPACT, VPS41, PALD1, SF1, PPP6R2, RUFY1, WNT2B, MTDH, DPYSL3, MRPL16, CCNH, R3HDM2, GOLT1B, MBNL3, CDC20, CCDC112, NADK2, SAT2, CELF5, LDHA, TFDP2, PTPRO, DNALI1, POLK, OSBPL6, MED29, PHF14, RIMS2, TARDBP, ABCB7, HYOU1, GTF3A, RAD21, ARID2, NCALD, ACTR6, GDI2, SMARCAD1, ESD, HSD17B10, CEP89, ARMCX4, E2F6, PLGRKT, ZCCHC8, QDPR, SF3B1, CLCN5, PHACTR2, DCP2, SEC63, TMEM41A, MICU3, EDRF1, VEPH1, RTN4, RXYLT1, YTHDF3, ATP5F1B, RABGGTB, ZNF224, GRB14, TOP1, CBX1, MMS22L, SELENOS, ACTR1A, KIAA1958, C11orf24, BECN1, USP7, ANKRD17, ACSS3, BICD1, RBM5, PPP2R3A, ERCC3, STMN1, CTPS2, PCLAF, PARD3B, FTSJ1, HMGB3, EMC1, FBXL2, SRRM3, POGZ, BCLAF1, BFAR, PPP1R2, GMPPA, ATP6V0A1, TAB2, FAM50A, CBL, KPNA3, CYP26A1, SPCS1, GGNBP2, TIA1, VRK1, MIX23, PCBP2, CABIN1, UBE2N, CUX1, RPS13, WDR76, GRIPAP1, PFDN4, HDLBP, TIMP2, BMAL1, TNRC6A, TAGLN, CEP20, RND3, CSPP1, SHISAL2B, C6orf141, ZNF561, ANAPC11, SLC38A1, NARS1, RLIG1, DDIAS, SMARCB1, MRPL13, TBC1D9B, PJA2, IFNGR1, LIX1, FGFR1OP2, ITM2A, UGGT2, HSPD1, GABPB1, TMEM37, PSMC3, PCOLCE2, MPDZ, ACBD3, SIKE1, VPS54, DDX5, PLCB1, NT5C2, NDUFC1, SPARCL1, SCG5, STAM2, CHTOP, ARFGEF2, RNF41, CCT6A, SNRNP27, UBE2D1, SAFB2, SUPT5H, NSFL1C, STX3, DHDDS, CREB1, DDI2, CITED2, RPLP0, FAM8A1, DARS1, SNX33, CLOCK, GTF2F1, SMIM14, PPM1A, ALDH3A2, TNRC6B, ZBTB18, SRSF8, PHF10, TMEM167A, UFSP2, SGSM2, CEP250, ANXA3, ENAH, G3BP1, DCP1B, SAAL1, KATNAL1, TRIO, CCN1, SMIM30, ATP13A2, GATAD1, MBD5, RTF1, RPS5, TAOK1, DCAF11, EPS8L2, BLZF1, HNRNPD, UBE2G1, PFDN1, SNW1, LMAN2, SECISBP2, FAAP20, COMMD6, EIF1, PHYKPL, DKC1, SERPINI1, KLHDC2, ZMYM4, RBM12, ST3GAL3, THG1L, HNRNPA3, HIF1A, RFX1, MRPL24, POLR1B, TRIQK, PRP4K, ZZEF1, ADD3, COL18A1, SRSF7, H4C8, DNAJB6, UBE2B, RBM6, FBXO11, CGRRF1, UBE2Q1, BAIAP2L1, FANCC, OSBP, DEGS1, SLC39A10, COIL, ZMAT2, YBX3, JTB, PAN2, XPO1, BSG, MAP1LC3B, VPS13A, DEPDC1B, NDUFV3, KIF2A, FBXL20, SRP72, SMAP1, ZNF793, YARS2, SEPTIN2, ARID4B, ANKRD11, C14orf119, GSPT1, LONP1, BRD4, FUBP1, NEDD4L, SERGEF, IRF3, MEAF6, CSNK2A1, CHCHD1, KMT5B, LHPP, RPS24, CERK, RAB11A, CLCN6, DDX52, SPTBN2, PLEKHG4B, ANO10, USO1, ZNF684, CCNG1, ZNF385D
